Paper: PMC11834044
Source: Rummagene, which extracts columns of genes from supplementary tables. Genes are given as human symbols even where the study used another organism, and not in the table's order.

Column: mmc1.pdf-1-Unnamed_0
Genes (5): SLC26A5, SLC26A6, SLC26A7, SLC26A8, SLC26A9
